Paper: PMC7462038
Source: Rummagene, which extracts columns of genes from supplementary tables. Genes are given as human symbols even where the study used another organism, and not in the table's order.

Column: neu.2019.6962.nxml--Gene
Caption: interest. MAFs of each of the identified variants from the databases are summarized in **Table 4**  Minor Allele Frequencies (MAFs) of Variants Deemed Relevant to Symptoms by WES AnalysisATP10AATP7BCACNA1ICACNA1CKCNJ10KCNAB1SLC26A4GABRG1GRIK1TRIM2HECTD1SQSTM1
Genes (12): ATP10A, KCNAB1, CACNA1I, GRIK1, SLC26A4, ATP7B, CACNA1C, TRIM2, SQSTM1, HECTD1, KCNJ10, GABRG1
